Paper: PMC8155467
Gene lists read by software from the paper's tables and supplementary files (Rummagene). Names were converted to human gene symbols, whatever the organism studied; row order is not kept.

Column: oc0c01336.nxml--gene
Caption: that also harbor a KB02 and/or KB05-liganded cysteine are shown in Figure 2d and **Table 1**  Representative Proteins Showing Hyperreactivity (R < 2.0) with Scout Fragment Alkyne Probes KB02yne or KB05yneaAKR1B10COG8DUS2LHELLSWDR45BALG3CDKN2AIPFAM40ASLC4A11SMARCD1
Genes (10): SMARCD1, ALG3, COG8, HELLS, WDR45B, CDKN2AIP, DUS2, SLC4A11, STRIP1, AKR1B10

Column: oc0c01336_si_002.xlsx-KB02yne_Reactive_Proteins_R_2-Symbol
Caption: oc0c01336_si_002.xlsx
Genes (665): CKAP4, RFT1, TMX4, KMT2C, CYB5R3, AFDN, PIGA, KIF18B, GLCE, TSPO, SMARCA4, SLC39A14, TMEM164, UGGT2, GEMIN4, NDUFB8, DERL1, OGFR, RINT1, SLC7A11, U2SURP, NDUFA8, PPT1, TXNRD1, VPS35L, HMOX2, GSTCD, ALOX5, PNPLA6, SEPTIN11, RTN3, PLSCR3, SELENOO, MTMR12, ATP5F1A, DDOST, TAP2, ATP6V1A, STEAP3, TRMT61A, TFIP11, ESYT2, CDS2, SLC44A1, COPA, MED14, TRIP6, RTN4, SAMM50, AKT1, LAT2, STIP1, ALG13, UAP1, RETSAT, RPL38, ATP1B1, HLA-C, ITPRIP, CLDN1, CEND1, RUSF1, HSPA5, NOMO2, DIPK1A, NDUFA9, IGF2R, MGST3, NCAPD3, YME1L1, RRAS, ERLIN2, FRMD6, ALDH5A1, MTDH, ALDH1A1, SRD5A3, ALDH7A1, MAPK9, CFAP20, PRKCSH, SDR39U1, ALG3, SLC3A2, TCERG1L, CAT, PIGO, ZDHHC6, MISO1, ALDH4A1, CTH, TMT1A, KEAP1, ABCG2, RAD23B, GPX8, XPO6, HEATR3, CDK11B, IREB2, GATD3, TTC8, STX12, KLHL26, MTCH2, ATP1A1, LGMN, NUP93, BRF1, TRAM2, TMEM120B, DEGS1, TEX10, FLOT1, GMPPA, PSAP, NUDT8, SCARB2, PANK3, HEATR1, UTP20, TPD52L2, RABGEF1, CLPTM1, MIOS, TM9SF3, SUPT16H, RDH11, HELLS, HECTD1, TACC3, APOBEC3C, FNDC3A, FLVCR1, CENPP, GXYLT1, SLC16A1, GTPBP6, MYH10, DNA2, ATP2A2, TRPV2, METTL17, SLC25A12, TOMM20, CCDC97, VPS18, UVRAG, RHBDD2, MCAM, WDR18, EXOSC7, AIFM1, ALDH1B1, AP1S1, CD81, SLC25A19, FN3KRP, CLN3, HDAC3, SOD2, ANO6, PHGDH, PIP4K2B, FBXO38, ZMPSTE24, GHDC, NNT, MAGEA1, SELENOM, COX18, REEP5, SMU1, SLC1A4, MRTO4, B4GALNT1, HLTF, PROCR, PRKAG1, NUTF2, DHRS13, DHRS1, SLC25A39, RNASEH2B, MDH2, MYG1, TYMS, PNPLA8, CDC42BPB, ASMTL, SLC27A2, MAD1L1, RFX1, ERO1B, PELP1, LMNB2, CHTF18, ITGB5, USP15, PRKAA2, PRCP, MPDU1, SQOR, SLC25A33, ANP32B, EDEM2, GGT7, SLC16A3, CDK17, AKR1B15, PTBP3, GMPS, DNAJC25, CRLF1, SF3B3, SERPINB8, SLC16A6, VDR, SLC2A3, MRPL11, ACAA2, UFSP2, TTC19, SLC36A1, LIX1L, VTN, TAP1, SCD, IRF2BP2, BLVRB, FZD6, HSD17B12, TMEM59, DDB1, STT3B, KIF14, ITM2C, C6orf47, ALG11, GSTO1, DAGLB, RHOC, CCT7, STRIP1, PPP4R1, PDE1A, MRPS34, STX8, ABCB8, CD151, CD70, TOR3A, SLC1A5, ECHDC1, STT3A, RAC1, PLBD2, NRM, HSPA8, VCL, NUGGC, APOL2, RNF7, G6PC3, RPUSD2, SLCO4A1, ABCC9, LCLAT1, RHOT1, TOR4A, PPIF, SYNE1, ERGIC3, CHST14, RFTN1, CCDC47, SDHC, GNB1L, ELOVL5, TALDO1, DHRS11, GSDMD, SUN1, CANX, CYB5R1, CLCC1, CANT1, FDXR, SCCPDH, KDM6A, ZRANB3, ITGA6, NOP58, PNN, PNKD, LMNB1, PHKA2, SLC39A1, TXNDC15, CMBL, PDE8A, SRPRB, ABHD5, TSPAN14, SIRAL1, ESF1, APMAP, RABAC1, VDAC3, TADA3, RDX, CHPF2, COL4A6, USP5, MIEN1, PFKL, GGH, NOC2L, AP3B1, TFRC, MBLAC2, RPS6KA1, COX6B1, HSPA13, RTN1, ECE1, SMG8, SURF4, OXCT1, TAF1A, ALG6, SLC15A4, NAV2, RAB7A, RPL24, UTP4, HSPA1B, NEK9, UBE2J2, DUS2, PCCB, BCAS2, SEL1L3, RXRA, NCLN, TMEM41A, PEX10, ZDHHC20, REEP4, TNFSF9, AFG2A, DCUN1D4, DNAJC1, SORD, MTX2, CIAO2B, VKORC1, GPAA1, MRPL16, TMX1, PSIP1, PIGU, SLC39A10, ABHD16A, RADIL, CDK16, ALDH3B1, QSOX1, TPD52, SLC4A11, RUVBL1, GALNT2, ABHD17B, VIRMA, ECPAS, UGT8, MGMT, PSMD6, SARAF, CTDNEP1, GINM1, PVR, EEFSEC, POP5, SEPTIN6, GDI2, SCAMP4, DIMT1, RHOB, NMRAL1, AKR1B10, AMMECR1L, IMMP2L, PITRM1, SLC25A16, PKMYT1, MOGS, LBR, ESYT1, LMAN2, PGS1, ATAD1, LIMK1, NUDT1, ESRRA, NOP56, HSDL1, NARF, ALB, FH, ATRAID, FKBP8, SELENOH, SAPCD2, ADAM10, PCYOX1, RCE1, CEPT1, LNPEP, SIPA1, TMEM245, NR3C1, AP2A1, ENTPD4, GOLIM4, C12orf60, HDHD2, ATP6V1B2, NTPCR, TIMM29, HEXB, SNX19, UBE2Z, DHRS7, TAPBP, BCHE, WDR47, RAB2A, TBC1D13, TIMM17B, GK, CPT1A, YLPM1, HMGCL, MAOA, CCM2, PIGS, NDUFB1, BLOC1S6, SCAMP2, TBCC, P3H3, PHB1, F11R, APH1A, MDN1, RSAD1, DOLPP1, SMG7, AKT3, SUMO1, FADS2, SELENOT, OGFOD1, ASB3, DHX9, ST7, ALDH3A2, SNAPC2, NCEH1, SLC25A20, SCRN2, CYP51A1, TGFBI, L2HGDH, TMEM231, BACE2, RAP2C, NDUFS7, GCFC2, MT-ND4, COPS7B, RAP2B, RSF1, ARID1B, PGAP1, TMEM259, NCAM2, SLC4A2, PRXL2A, ENDOD1, HPCAL1, FDFT1, TOR1AIP1, TEAD1, WDR43, WDR45B, RBM34, EDEM3, TSPAN15, AGPAT5, TAPT1, TXNDC17, AMMECR1, ALDH6A1, RETREG2, MIER1, SLC7A3, PPIL1, LPCAT3, LGALS3BP, RP2, ARID1A, GPAT4, PTAR1, SLC6A15, PRAF2, SLC25A24, GNB2, HYCC1, SEC62, HSDL2, HGH1, SELENOK, MOB4, ICMT, NPC1, RHOF, YIPF5, MS4A1, METTL3, TMEM87A, EMC1, SMG9, RAB8A, ADA2, VEZT, SLMAP, TIMM50, SQLE, SPART, BCAS3, UROD, TXN2, EXOC4, COQ10B, HACL2, RAB24, SPTLC1, LRRC59, SEPHS2, LAMTOR1, LGALS3, ENO1, EPHX1, TBL1XR1, ASAH1, COG8, COL6A1, OXA1L, CYB5B, TUBAL3, SMYD5, CTNNBL1, ALG1, DNAJA2, IDH1, ALG14, ELMO1, KDSR, ERLIN1, FANCD2, LMF2, ERGIC2, RPS11, SCP2, MGRN1, TMEM43, TXNIP, DDX55, RPAP1, GALC, SCAMP3, TMCO1, ACAT1, VAT1, GPC1, SLC7A5, STARD7, SERPINC1, MESD, ACAP2, LMAN1, MAP2K7, TSPAN8, CA12, MT-ND5, SLC35B2, DMAC2, RAP1A, MUL1, VKORC1L1, ADH5, CYP4F11, PHB2, ALDH9A1, HSD17B11, KIFC1, RPL7A, DIS3L, MAP1A, QSOX2, P4HTM, SPRYD7, RAB29, PTGES2, SELENOF, SRP14, XXYLT1, ITGAL, SLC7A2, COMT, SLC38A10, CD37, HAUS4, ADPRS, DNAJA1, PNPLA2, ATF7IP, RASA1, ALDH2, RPS5, NUP210, MAGED2, PRXL2C, CRTAP, MACF1, FAABTP, TMED1, G6PD, MAN2A1, CD63, TXNDC12, SELENOS, UPF1, HM13, DNAJC11, CRBN, ZFYVE27, RUVBL2, SCARB1, COPS3, HEBP1, YIPF3, DPY19L1, YIF1B, CD44, NSDHL, MTCH1, UGGT1, SRRM1, COMTD1, TNFAIP3, C18orf32, SCAMP1

Column: oc0c01336_si_002.xlsx-KB05yne_Reactive_Proteins_R_2-Symbol
Caption: oc0c01336_si_002.xlsx
Genes (446): ACOT7, C18orf32, DUSP3, TBL1XR1, FARS2, LIMCH1, AGPAT5, SCARB2, PHKA1, KITLG, ATF7IP, NUDT8, RFT1, RTN4, NCAM2, LCLAT1, SLC4A2, ENTPD4, ELMOD2, MTDH, KIF11, LPCAT4, SLC16A3, METAP1, SCRN3, SURF4, RARS2, COMTD1, PRAF2, CA12, CDC123, TSPAN15, VDR, SLIRP, SMG7, SLC36A1, CYBA, HM13, SLC1A4, P3H3, DIP2B, ZDHHC20, ACAP2, TFRC, TMEM68, SLC6A15, NEMP1, CLDN1, ASAH1, RAP2B, ST7, SLC25A24, PDCD6IP, TMEM268, CANT1, DDOST, P3H4, TNFRSF10B, FASTKD3, TMCO1, CYB5R3, LIMK1, GM2A, TMEM87A, TRAM2, PIGK, ID3, QSOX1, B3GALT6, C12orf60, SLC35E1, ARID1A, BRWD1, HIRA, RHOB, PMAIP1, PTGES2, CRLF1, CKB, PHGDH, MT-ND4, AGPS, LMBR1, XXYLT1, BACE2, ADAM10, ENTPD6, ATRAID, YIF1B, G6PC3, NSDHL, RTN1, ABHD14B, MYO9B, UTP20, KMT2C, PLIN2, CANX, ABCC3, PRXL2A, SRD5A3, PIKFYVE, SLC38A10, TAF1A, IMMT, C3orf38, CEND1, SCAMP4, MAP2K7, AIFM1, BRF1, HMOX2, B4GALNT1, GOLIM4, GNPAT, ACOT8, PLIN3, FN3KRP, PDE8A, KATNB1, ABHD15, MEF2C, UBE2Z, CYB5B, SCCPDH, SELENOT, TSPAN14, TMEM41A, GPX8, SLC30A5, TAPBP, MBLAC2, SLC2A3, RETREG3, VPS53, PKMYT1, TNFSF9, CYP51A1, CDS2, CENPP, ECE1, NUP210, PDE1A, NCEH1, MAOA, RRAS, SLC7A11, TNPO3, TIMM29, CHST14, ALG14, ALB, HSDL1, TMEM168, IMMP2L, SGPP1, STT3B, TFIP11, LNPEP, CAV1, ANXA4, DNAJC1, PKP3, DNAJA2, SPRYD7, TIPIN, MISO1, GPAA1, SMARCD1, RAD23B, SARAF, SFXN2, DHRS1, PPP1R21, RCE1, LMAN1, PPIF, MUL1, FUNDC2, DCP1A, TUBB8, DCUN1D4, NAGK, PLBD2, GALNT2, DUSP22, TMEM259, FTSJ1, PNKD, TAP2, MSH2, SIRAL1, COX18, DEGS1, MTO1, RABGGTB, TRPV2, MRTO4, PEX10, COG8, VRK1, NUP85, NRM, AARSD1, ALDH5A1, LPCAT3, GGCX, MTCH2, AGL, NDC1, MS4A1, SLC15A4, PPIL3, CD63, TM9SF3, PIGU, APH1A, UAP1, FANCD2, ICMT, SLC25A40, DIPK1A, MAGED2, UBA7, RAP1A, ZRANB3, GLCE, YIPF3, SLC7A3, SMG8, MAPK9, SLC7A2, NUGGC, PVR, SLC4A11, CLCC1, SQLE, GPAT4, CDKN2AIP, RETSAT, CDK16, CTNNB1, GSTCD, SCAMP1, CTDNEP1, TRAF2, TMX2, ALG11, RPA3, STX7, MYO6, PTRH1, HNRNPUL2, NPC1, DHRS7, ERH, ATP2A2, ABHD16A, UGT8, DNAJC25, SFT2D2, PCYOX1, ADPGK, EXOC4, COPS3, MESD, GTF2A2, PPIL1, MCAM, PPP3R1, CLPTM1, FBH1, ADPRS, ADCK1, APOOL, HPCAL1, EEF1E1, HEBP1, SLC2A13, SEC61A1, PROCR, MTCH1, CKAP4, CHEK1, LAMTOR1, ALG6, RP2, SCAMP2, SLC7A5, TOR1AIP1, NRAS, RAP2C, ALG9, TTF1, LCN1, TESC, SLMAP, AP3B1, SUMO1, CD81, STRIP1, TNS2, RABGAP1, UVRAG, ARID2, ALDH6A1, MSMO1, CSTF2T, SCARB1, PFKFB4, KIF3A, RAB1A, CHEK2, MAP3K20, ITPRIPL2, TMEM205, FAF2, EMC1, TMEM231, SLC38A2, FANCL, RRAS2, VPS13A, SLC16A1, PFKM, HSPA13, COQ8B, APOL2, ASB3, CD70, NCAPD2, PTDSS2, CXCR4, PMS1, TPM4, STK39, KLHL26, NUP54, CHAF1A, YIPF5, CSNK1G3, FITM2, GMPPA, PTGES, CD151, RAD50, KIF21A, MTMR12, SCD, RAD9A, NT5DC1, MCRS1, DNA2, MRPL11, STT3A, TUT7, RTN3, ALDH3B1, ABCB8, COQ8A, IKBKB, MRPL10, PLSCR3, ATP2A3, NOP56, TERF2, CLPTM1L, STX8, ARL3, ST6GAL1, SLC25A19, SYNGR2, ALG1, ECPAS, ALG3, ENDOD1, NOC4L, SLC16A6, RSAD1, QSOX2, FZD6, LMF2, SLC44A1, CPT1A, NCLN, CLIP2, KIF18B, CNDP2, C15orf61, AKR1B10, SMARCA2, DERL1, CTTNBP2NL, ATP6AP1, DSCC1, GPHN, MIOS, DHRS13, SEL1L3, TMED1, HLTF, SLC1A5, TAP1, ZFYVE27, TMEM201, CLASP2, TMEM245, ADGRD1, BTK, KMT2B, TRIM4, GINM1, ERGIC3, ELOVL5, VTN, TMEM120B, DENND2D, CD44, ABCG2, CD37, SLC27A2, CLN3, SLC25A13, PIGO, RXRB, ALDH1A1, ASNS, TUBAL3, ZMPSTE24, REEP5, RUSF1, GGT7, CNOT4, TNFAIP3, RNF25, ABHD17B, YME1L1, SLC39A10, ALDH3A2, RALA, CEPT1, MT-ND5, ITM2C, RHBDD2, CSGALNACT1, NCDN
